Paper: PMC11978940
Source: Rummagene, which extracts columns of genes from supplementary tables. Genes are given as human symbols even where the study used another organism, and not in the table's order.

Column: 41598_2025_Article_91361.nxml-Table_7-Cluster_number
Genes (6): C2 C3 C4A C5 C6 C7
